Gene lists read by software from the paper's tables and supplementary files (Rummagene). Names were converted to human gene symbols, whatever the organism studied; row order is not kept.

Genes (741): DENND10 CCDC125 PLBD2 CSF1R CD22 FSIP2 USP12 MAPK1IP1L HSH2D ZNF575 SCT PPTC7 GNB4 FUT2 CRTC3 A2M BTBD2 MTHFD2L TGFB1I1 DDI2 SLC25A2 EIF2A TP53INP1 YARS1 LENEP REEP1 LRRN4 PRPH2 ACSBG2 SLC35G2 LRRC46 LRMDA MYO1F UCP3 FHIT EPAS1 MUC4 SPTBN4 KLHDC9 PHYKPL TAPBPL PCYOX1 AMPH ACP4 ZNF626 CRYBG3 ARHGEF26 CPAMD8 C22orf15 RTN4RL2 TPPP NAA11 CFAP97 TPP1 GLG1 OR7D2 HACD1 IKZF4 TMEM168 SPATA12 C1QTNF6 GNLY ADARB2 WNT2B GPR180 BOLA1 TP73 PRDM2 SNRNP48 ANKDD1B PLA2G2C METTL27 HTR1F PLCG2 ANKRD18A GLT8D2 APOL1 GLB1L3 TMEM42 THEMIS2 ADORA2A AEBP1 TIMM8A GDPD1 TMT1A MYLK PPARA HAAO MAVS SNRNP35 EXOG ZNF771 RHBDD2 MCMDC2 NIBAN1 SPATC1 MECP2 LAIR1 AFMID SYNC RCN1 CFAP251 RAB2B ZACN VPS37B PRSS12 PRKCE DESI1 MAN2B2 ERP44 DAGLB RFTN2 RBMS2 ZNF121 ANKH SPPL2A GGTA1 MYO5B NBPF4 C15orf62 SATL1 TTPAL CEND1 TEDDM1 ENDOV TMEM220 SOFU1 DENND2B ACBD7 ZNF107 FKBP3 AIMP2 PCBP2 ZNF594 PRRG1 NAPB ZNF69 ZNF724 TMEM154 NAGS KIF26B SLC10A1 DMAC2L ATP8B1 LAT2 DAND5 TBX19 H2AC21 ZDHHC19 GAS2L3 SMG6 SLC5A3 THUMPD1 PTPN12 HSPB6 CNOT6L LRRN4CL SNX21 CSPG4 B3GNT4 EPN3 IRAG1 CYP2U1 CCSAP RDH13 EFCAB12 ZNF214 ZNF680 SDHAF4 TBATA OLFM2 ZNF93 PIGZ ZNF852 AKR7A3 CD5 GPR132 MADCAM1 SAV1 P2RX4 AACS GINS1 EDDM3B ZSWIM1 GRIN2C C1RL PPIP5K1 TFAP2A PLA2G4C GRM3 IL40 C2orf69 MAPT LSM11 FAM169A ZNF875 HIF1AN ZNF83 FOXN3 SYT2 ATG14 ALG6 CMIP IDNK PRSS23 TAB3 APOOL ZNF124 NOL9 RUNDC3A N4BP2L1 CHRNB2 SLC35G1 TAMM41 SAMD5 SMN1 BBOF1 NAALAD2 IL23R SBSPON ADGRG2 FADS1 NEUROG1 WIPF3 STEEP1 ZBTB35 CCL21 TAS1R1 NCF2 CCDC181 RAB40A AVIL FRMD7 FERMT1 LDLRAD3 PRR4 DENR ZNF519 RBMXL2 RNFT2 TRAK2 RAB3B ZNF418 AGPS OR8A1 FAM8A1 LETMD1 VAMP5 AOC2 DTWD2 LRRC34 B3GALT1 RGMA HFE SLC11A1 ZSWIM5 TIMM50 POTEC SHROOM3 GOLM1 NEDD9 HSD17B1 EML5 CBX6 DCAF4L1 CIITA FNBP1 APOBR ITGB2 DHRS7B ABAT SLC39A5 NUP210L TGM4 ZBTB32 ZNF431 UBE3D WAS TANC1 ZNF708 ABCB9 UNK EFNA1 C1QL3 LYRM7 COX11 KLC1 UPP2 MOB1B KLB PRKAB2 BCL3 EIF2AK2 RHBDL2 KLHL42 MPV17 THAP5 PROZ SIM2 CLMP GATD1 TFAP2E EMID1 TMED4 LMAN1 TMOD3 UCN3 ZNF177 MFAP4 PITPNB PEAK3 SYCE2 WDR88 SRP68 PAQR3 ACTL6B RETREG1 ADGRE2 ZNF439 SLC26A2 CYB5D1 WIPF2 CFAP126 CDCP1 SCLY EVL HNRNPA3 IGLON5 SPOCK1 LHX9 NKG7 IGF1 HCRTR1 GIPC3 EPS15L1 ZNF346 SVIL CA13 CCDC30 SCARB1 ADAP2 SEPTIN1 VMAC BRI3BP ENTPD5 DNAH7 RNF32 FAF2 PDZK1 INHBC EMILIN2 LRRN2 DCLRE1C ATAT1 ZNF606 SLC16A13 ARSD GNAT2 DOK7 SEZ6 ABCB4 ZFHX4 XRCC2 PDCD1 P2RX2 PRR11 SIPA1L3 MZB1 ENG CEACAM1 VASN DFFA CIMAP1A NDUFV2 ZNF816 STKLD1 ZNF7 MNX1 ALG8 WSCD1 DCAF16 PLA2G4A RIMS1 AIF1L DDX6 ESYT3 JOSD2 DLST FILIP1 GATAD2B OR2AG2 IL33R OR9A2 FSD2 CFAP276 DLEU7 PDE6B PTCH2 PDE12 RCSD1 ZNF66 NUTM2G IGF2BP3 PPP2R3A ZNF573 NAALADL2 TMEM80 HOXC8 FMNL2 FNDC5 CNTN2 WDR31 FAM20A HAS3 RHOF NTN3 GABRG3 CERS5 GTF2H2C RSPH9 FGF1 HMGCL ZNF526 CFAP418 PDZD2 TIPE1 CTDNEP1 CSRP2 DRD4 DUSP18 RFX7 PHACTR4 ZNF235 ZNF440 DHDDS MESP2 ZSCAN18 MBLAC2 ZNF621 CD70 XYLT2 EPX MKRN3 FAT2 C5orf63 APOBEC3F SLC20A2 ARR3 SH3D19 RUNDC3B KCTD13 TRPC5 PARD6G TMEM134 ZNF644 PDE6A MMACHC GPC1 TLCD3B MAMSTR ACRV1 MINDY4 ALKAL2 NDUFV3 PHAF1 TACR2 SPATA25 TMEM201 CBLIF GUSB CTHRC1 CDHR5 NFATC2 TGOLN2 CCNYL1 TCF7L2 MITF TOP6BL RBP1 ARL10 PBX1 HS1BP3 TNFRSF13C SCUBE2 KIAA1143 ZC3H12B KRT2 HSPB7 MCTS2 CFAP157 PDE4D FN3K CLN6 RUNX1 PIGM GSTO2 CBX7 RAB36 AP1M2 PLEKHB1 OR2B6 DAG1 ATOSA FAXDC2 CFP VASH2 MAGI3 ZNF528 CCDC73 ZNF557 SCN3A CCDC120 SPC24 SHOC1 LCOR MTRF1L SIAH1 C16orf89 PIANP KATNBL1 CDIP1 CHRNG KLRB1 DRG2 GGN TERF1 SMIM8 SLC16A11 DHFR2 FARP1 CD19 LDHD SIGLEC16 CA14 KLHL29 EMC1 MAGT1 TLCD2 IFT25 ZFP30 LOXL4 NDRG4 POFUT4 GNRH2 ZNF362 DPYSL2 ICAM1 C1QTNF7 TANGO2 RABL2A EXTL1 LNPEP MIXL1 FAM86B1 CRMP1 ISX PLCD4 ABCB8 BTNL3 RTP4 MFSD12 SLC36A2 SPNS2 ATP2A2 GTF2IRD2B ZRANB1 UBAP2 ALG10B NREP ZYG11A KCNMB3 SPIN2A SATB2 PLAG1 BTNL8 NUMB NLRC4 VSNL1 CCDC97 KCNE1 MORN3 LRRC25 SLC7A7 ZNF791 OSCAR CREB5 LPL FAM90A1 GPRASP1 KLHL22 LEAP2 GNPTAB SLC60A1 PCSK5 PLIN4 C20orf203 IL1A MATR3 ZNF714 HSD11B2 PSME4 GALC SLC35F5 RNF149 ZNF33A DNAH17 MOSPD2 TMPRSS5 VHL GPR82 PCYOX1L ABTB2 CIMAP1B RBM43 SFXN5 FAM153A CENPM PP2D1 PLEKHG6 PTEN POU2F2 SLC7A11 CLDN4 ERMAP NFE2L3 SANBR NMRAL1 AKR1C3 TYMP PURB RORA DNAH3 SLC4A5 COL4A4 ZP3 PFN2 VASH1 OLFML1 DENND3 CHGA NAPSA HPD FCF1 GPR61 ZNF652 TYSND1 ARL5A COX18 FBLIM1 VPS37C SMAD9 PSPN SPAG6 KICS2 ARK2C SPINDOC ACTL9 C22orf23 CRYBG1 SIK2 CNPY4 LIN28A SGPP2 MMP19 ARHGAP1 NANOS1 ELK3 TOP3A IRF5 SLC9A2 DENND2D PLXDC1 ZSCAN9 SDS ANO7 YAF2 CAMSAP3 SIGLEC10 UBE2W ZNF70 PROSER3 XKR3 ABCC6 OTUB2 IRF7 PTGDR2 DNAJC24 COX7A1 IL3 NICN1 GPC6 CD4 PML MORN1 ZNF33B ATG12 IBA57 NTSR1 C21orf91 ENOSF1 RAPH1 VSIR GPATCH8 MAU2 CLCF1 MAP1LC3A DHRS12 RESF1 RLIM NOL4L CARMIL3 TIMM29 POU6F2 USP10 ZNF813 SFTPB C11orf42 PKP2 SPATA31C2 ZNF589 PDP2 ZNF283 FOXP3 GPBAR1 CSF2 PDZD9 ZNF732 FAM20B KLHL6 TEX9 GPR151 HSPB3 KCNJ10 KCNJ14 MELTF TVP23A BCL6B PXK ATXN7L1 RNASE6 FITM2
Column: 13059_2016_878_MOESM3_ESM.xlsx-clusters_txt-clus9

Genes (169): GABARAP RPL39 NDUFB7 HBG2 RPS6 OST4 RPL32 RPS3A RPL23 RPL10 HINT1 TXN APOC1 RPL14 RPS27 RPL9 RPS13 RPL23A FTL FTH1 RPS15 S100A11 SSR4 RPS2 RPS28 RPL29 TIMP1 RPL38 RPL19 PCLAF RPL30 EEF1A1 RPS16 ALKBH7 RPS11 PTRHD1 NDUFC1 HIGD2A BOLA3 CREG1 RPL17 RPL12 RPS27A ATP5MG RPS5 RPS25 LRRC75A RPL41 GNG5 HSPB1 CFAP68 SMIM26 RPL27 C1orf53 RPS27L RPS20 PLET1 RPLP2 CST3 RPL35A RPL36A ATP5PF COX7C NOP10 RPS4X SNRPD2 RPS14 RPL26 RPL11 DGCR6L NPC2 RPS7 RPL7A NDUFC2 RPL18 RPS29 RPL24 EBPL NDUFA7 KRTCAP2 RNASEK RPL34 GPX4 NDUFB11 SEC61G ROMO1 RACK1 RPL28 TPT1 SPRR2D RPL37 POLR2I HBZ RPL10A BBLN COX7A2 COPS9 RPS8 RPS19 ATP5MC2 COX6C RPL37A IFI30 RPL8 RPL13A TMSB10 RPL36 RPL31 COX6B1 RPL21 RPL15 RPL27A PABPC1 HBG1 NME1-NME2 UQCR11 EEF1G UQCRQ FAU NME2 DAD1 RPA3 RPS3 RPS18 TOMM7 COX5A RPL13 S100P CD52 RPLP0 EIF4EBP1 TOMM6 RPL35 RPS12 RPL18A NDUFA3 GAPDH TMEM258 BOLA2B HBA1 NBDY UQCRH EEF1B2 LGALS1 LAPTM5 RPS15A POLR2L NDUFB1 RPS21 COMMD6 RPS24 RPS23 ATP5MJ HBA2 NICOL1 IFITM2 ATP5MK ELOB COX6A1 RPL7 RPS10 ATOX1 UQCRHL A1BG RPLP1 COX8A UBA52 UQCR10 MRPS24
Column: 13059_2016_878_MOESM3_ESM.xlsx-clusters_txt-clus10

Paper: PMC4756407 (part 3 of 3)
